Paper: PMC11621946
Gene lists read by software from the paper's tables and supplementary files (Rummagene). Names were converted to human gene symbols, whatever the organism studied; row order is not kept.

Column: SC-016-D4SC06849A-s001.pdf-1-Atom; SC-016-D4SC06849A-s001.pdf-4-O1; SC-016-D4SC06849A-s001.pdf-24-O1; SC-016-D4SC06849A-s001.pdf-30-O1
Genes (8): C7, C3, C12orf57, C6, C2, C5, C4A, C9

Column: SC-016-D4SC06849A-s001.pdf-8-O5
Genes (7): CKLF, POLR3F, POLR3E, CNOT11, POLR3G, MIEN1, CD82

Column: SC-016-D4SC06849A-s001.pdf-8-C49
Genes (8): CDK5RAP1, CD82, POLR3E, MIEN1, POLR3F, CNOT11, CDK5RAP2, CKLF

Column: SC-016-D4SC06849A-s001.pdf-11-C27
Genes (8): C3, SUPT20H, C12orf57, C2, NUCLEOLIN, C5, C6, C9

Column: SC-016-D4SC06849A-s001.pdf-14-C4
Genes (7): C5, SUPT20H, C6, C9, C7, C12orf57, C4A

Column: SC-016-D4SC06849A-s001.pdf-21-C3
Genes (12): C5, PLAC8, POLR3H, C4A, C12orf57, NUCLEOLIN, SUPT20H, TBL1XR1, BBS9, C9, C7, C6

Column: SC-016-D4SC06849A-s001.pdf-22-C27
Genes (8): C6, C2, C9, C5, C4A, C3, SUPT20H, C7

Column: SC-016-D4SC06849A-s001.pdf-24-C27
Genes (6): C3, C9, C6, C12orf57, C5, C2

Column: SC-016-D4SC06849A-s001.pdf-24-C28
Genes (6): C9, C2, C3, SUPT20H, C7, C4A

Column: SC-016-D4SC06849A-s001.pdf-27-C3
Genes (6): C9, C7, C4A, C3, C6, C5

Column: SC-016-D4SC06849A-s001.pdf-32-N1
Genes (13): TBL1XR1, SUPT20H, PLAC8, BBS9, C12orf57, NUCLEOLIN, C7, C2, C9, C4A, C3, C6, C5

Column: SC-016-D4SC06849A-s001.pdf-34-C10
Genes (7): C4A, C3, C7, C9, C6, C5, C2

Column: SC-016-D4SC06849A-s001.pdf-34-O2
Genes (6): C5, C4A, C6, C7, C3, C2

Column: SC-016-D4SC06849A-s001.pdf-34-C11
Genes (6): C7, C2, C12orf57, C5, C6, SUPT20H

Column: SC-016-D4SC06849A-s001.pdf-35-C13
Genes (6): C4A, C9, C5, SUPT20H, C7, C12orf57
